Paper: PMC7333486
Gene lists read by software from the paper's tables and supplementary files (Rummagene). Names were converted to human gene symbols, whatever the organism studied; row order is not kept.

Column: Supplementary_table_2.xlsx-Sheet1-Unnamed_1
Caption: Supplementary_table_2 – Supplemental material for Development and validation of a hypoxia-related gene signature to predict overall survival in early-stage lung adenocarcinoma patients  Click here for additional data file
Genes (16): BCO1, DNAJC28, ELAC1, GRIN2D, IGFL2, INPP5J, KDM6A, LRRC31, NR0B2, PACS1, PDIK1L, PIN4, PPARD, S100A2, TXLNG, WDSUB1
